Gene lists read by software from the paper's tables and supplementary files (Rummagene). Names were converted to human gene symbols, whatever the organism studied; row order is not kept.

Genes (11): AURKB AURKA ACVR1B BMPR2 COQ8A AKT1 BTK AXL ALK BRAF AKT2
Column: jiag242_supplementary_data.pdf-7-Target

Genes (23): CHUK INSR CDK9 CDK3 PTK2 CSNK1G2 FLT3 CDK7 FGFR3 CSF1R DYRK1B FGFR2 IKBKB MAPK3 IGF1R CSNK1D DCLK1 ERBB4 CHEK1 EGFR GSK3B ERBB2 EPHA2
Column: jiag242_supplementary_data.pdf-8-CDK2

Genes (22): MARK3 PDGFRA MAP2K1 PDPK1 MAPK9 PAK2 MAP3K9 CDK16 PDGFRB KIT MKNK1 MAP2K2 PAK4 MAPK10 MET PIK3CA PAK1 MAP3K4 STK11 PIK3C2B MAPKAPK2 MKNK2
Column: jiag242_supplementary_data.pdf-9-JNK1

Genes (22): PLK3 KDR PIM3 ZAP70 ROCK2 ULK2 NTRK1 PLK1 PIM1 RAF1 TSSK1B STK32C NUAK2 SRC PLK4 PIM2 SRPK3 RET RIOK2 TEK PRKCE TGFBR1
Column: jiag242_supplementary_data.pdf-10-PIK3CG

Paper: PMC13717569
